Paper: PMC12854012 (part 2 of 2)
Gene lists read by software from the paper's tables and supplementary files (Rummagene). Names were converted to human gene symbols, whatever the organism studied; row order is not kept.

Column: ART-78-152-s011.xlsx-Per_patient_find_markers-FindMarkers_was_performed_for_each_patient_separately
Genes (649): ABCB1 ABI3 ABLIM1 ACTB ACTG1 ACTN4 ADAM12 ADD3 ADGRG1 ADHFE1 AHR AKIRIN2 ALG12 ALG13 ALKBH7 ANKRD11 ANKRD35 ANKS1B ANKS3 ANXA1 APRT AREG ARF6 ARGLU1 ARHGAP15 ARHGEF12 ARID5A ARID5B ARL4A ARL6IP5 ARPC5L ARRDC2 ATAD5 ATF3 ATP5F1E ATP5MC2 B2M BAG3 BATF BCL11B BCL2 BCL3 BCL7C BIRC3 BOLA1 BRI3 BTF3 BTG1 C16orf54 CACYBP CALM1 CALM2 CALR CAMK1D CAP1 CARD16 CASP8AP2 CAST CBFB CC2D1A CCDC141 CCL5 CCM2 CCND3 CCNQ CCR7 CCR8 CD109 CD28 CD3E CD3G CD47 CD52 CD55 CD63 CD7 CD70 CD74 CD82 CDCA7 CENPV CFL1 CFP CHCHD10 CHD3 CIB1 CILK1 CITED2 CKS2 CLDND1 CLIC1 CLIC3 CMPK1 CMTM3 CMTM8 CNEP1R1 CNNM2 COG4 COMMD6 COTL1 COX4I1 COX7C CPD CREM CRIP1 CRIP2 CSGALNACT1 CST7 CSTF3 CTCF CTDSP2 CTLA4 CTNNA1 CTNNAL1 CTSC CTSL CUL9 CXCL13 CXCR3 CXCR4 CXCR6 CYBA CYTH1 CYTIP DDIT4 DDT DDX21 DENR DHRS3 DLG3 DNAJA1 DNAJB1 DNAJB4 DNAJC25 DPYSL2 DUSP1 DUSP10 DUSP4 EEF1A1 EEF1B2 EEF1D EEF1G EIF1 EIF2B3 EIF3E EIF3F EIF3H EIF3K EIF3L EIF4B ELF1 ENTPD1 EPB41 EPHA4 EPHX2 ERO1A ETS1 ETV7 EVL F5 FAIM2 FAM107B FAM177A1 FAM199X FASTKD2 FAU FBXO22 FCMR FKBP8 FLT3LG FLVCR2 FOS FOXP1 FOXP3 FTH1 FURIN FUT7 FXYD5 GALK2 GAPDH GBP1 GBP2 GBP5 GEM GID4 GIMAP1 GIMAP4 GIMAP5 GIMAP7 GK GLRX5 GNG8 GNL3L GNLY GNPAT GPR183 GPR55 GPS2 GPSM3 GSPT1 GTF3A GTPBP6 GZMB GZMK H2AZ1 H2AZ2 H4C3 HAGHL HAVCR2 HCST HECTD3 HELLS HERPUD1 HIGD2A HINT1 HLA-A HLA-B HLA-C HLA-DPA1 HLA-DPB1 HLA-DQA1 HLA-DQA2 HLA-DQB1 HLA-DRB1 HLA-DRB5 HLA-E HNRNPA1 HNRNPDL HNRNPL HNRNPUL1 HOPX HPGD HSD17B11 HSP90AA1 HSP90AB1 HSPA1A HSPA1B HSPA6 HSPA8 HSPB1 HSPD1 HSPE1 HSPH1 ICA1 ICAM2 ICOS ID2 ID3 IDE IFI6 IFNG IGFLR1 IKZF2 IKZF4 IL15RA IL17F IL1R1 IL1R2 IL21R IL26 IL2RA IL2RG IL32 IL7R IL9R INPP4B INPP5F INTS3 IRF1 IRF2BP2 IRF4 ISG15 ISG20 ITGA4 ITGA6 ITGB1 ITM2C ITPRIPL1 JAML JUNB JUND KANSL1 KAT14 KCNN4 KDM5B KDSR KLF2 KLF3 KLRB1 KLRD1 KLRG1 KLRK1 KRAS KRT10 LAIR2 LAPTM4B LAPTM5 LAYN LDHB LDLRAP1 LEF1 LEPROTL1 LGALS1 LGALS3 LGALS3BP LIMA1 LIMD2 LITAF LMCD1 LMNA LPAR6 LRSAM1 LTB LYAR M6PR MAL MCL1 MCUB MED13 MEOX1 MGA MGST2 MKRN2 MLKL MRPS16 MSC MT-ATP6 MT-ATP8 MT-CO1 MT-CO2 MT-CO3 MT-CYB MT-ND1 MT-ND2 MT-ND3 MT-ND4 MTMR4 MX1 MYBL1 MYO1E MYO1G MZT2A MZT2B NACA NAMPT NBAS NCF1 NDFIP2 NDUFS5 NDUFV2 NELL2 NENF NFE2L2 NFKB1 NOL10 NOP16 NOP53 NOSIP NPM1 NR3C1 NR4A1 NR4A2 NRDC NSA2 NSMCE3 NTPCR NUP43 OAS1 OASL ODC1 ORAI1 ORC4 OSBPL10 P2RY10 P2RY8 PABPC1 PASK PCBD1 PDCD2 PDCD4 PDE3B PDE4B PFDN5 PFKFB3 PFN1 PGM1 PHLDA1 PHTF2 PI16 PIK3CG PIK3IP1 PIK3R1 PKM PLAAT4 PLAC8 PLEKHF1 PLK3 PLPP6 PMAIP1 PMM1 PNRC1 POLR3A POMGNT1 PPIA PPP1R15A PPP2R5D PRDM1 PRMT2 PTGER2 PTGER4 PTGES2 PTMA PTMS PTP4A2 PTPRA PTTG1 R3HDM4 RAB33A RAB8B RAC2 RACK1 RASA3 RASGRP2 RBM38 RBM43 RCAN3 RCBTB2 REL RGCC RHOA RHOB RHOC RIPOR2 RLN2 RNF125 RNF187 RNF213 RNF220 RORA RPL10 RPL10A RPL11 RPL12 RPL13 RPL13A RPL14 RPL15 RPL17 RPL18 RPL18A RPL19 RPL21 RPL22 RPL23 RPL23A RPL24 RPL26 RPL27 RPL27A RPL28 RPL29 RPL3 RPL30 RPL31 RPL32 RPL34 RPL35 RPL35A RPL36 RPL36A RPL36AL RPL37 RPL37A RPL38 RPL39 RPL4 RPL41 RPL5 RPL6 RPL7 RPL7A RPL8 RPL9 RPLP0 RPLP1 RPLP2 RPS11 RPS12 RPS13 RPS14 RPS15 RPS15A RPS16 RPS18 RPS19 RPS2 RPS20 RPS21 RPS23 RPS24 RPS25 RPS26 RPS27 RPS27A RPS28 RPS29 RPS3 RPS3A RPS4X RPS4Y1 RPS5 RPS6 RPS7 RPS8 RPS9 RPSA RRP15 RUNX3 S100A11 S100A4 S100A6 S100B S1PR1 S1PR4 SAMSN1 SARAF SAT1 SC5D SELENOK SERPINB9 SERPINH1 SET SGMS1 SH3BGRL3 SH3GLB2 SHISAL2A SIPA1L1 SIT1 SKIL SLA SLAMF1 SLC25A6 SLC27A2 SLC2A4RG SLC41A1 SMAD7 SMDT1 SMG8 SNAI3 SNRPD2 SNX3 SOCS1 SOD1 SOD2 SOX4 SPIN3 SPNS3 SPTBN1 SQSTM1 SRGN SRM SRRM2 SRSF5 SRSF9 SSBP4 SSR2 STAM STAT1 STK17A STK17B SYNE2 SYTL3 TBC1D4 TBCC TBL2 TC2N TCF7 TENT5C TFRC TGFB1 TIGIT TLE5 TMA7 TMEM123 TMEM25 TMSB10 TNF TNFAIP3 TNFRSF18 TNFRSF1B TNFRSF4 TNFRSF8 TNFRSF9 TNS3 TOB1 TOM1L2 TOMM7 TOX TPI1 TPT1 TRADD TRAPPC6A TRAPPC9 TRIR TRMT10C TSC22D1 TSC22D3 TSHZ2 TSPYL2 TSR3 TTF2 TTN TUBA1A TUBB TXNIP TXNL4A TYMP UBA52 UBALD2 UBC UBE2B UGP2 UPP1 URI1 UXT VPS13A WDR13 WHAMM XBP1 YBX1 YPEL3 YPEL5 ZBED1 ZBTB32 ZC2HC1A ZC3H12D ZFP36 ZFP36L1 ZFP36L2 ZNF174 ZNF189 ZNF235 ZNF266 ZNF331 ZNF41 ZNF540 ZNF678 ZNF821 ZSCAN26

Column: ART-78-152-s002.xlsx-SCT_assay_FindAllMarkers-Unnamed_6
Genes (2434): AAK1 AATF ABHD14B ABHD3 ABI1 ABI2 ABI3 ABLIM1 ABRACL ACAA1 ACAA2 ACADVL ACAP1 ACAP2 ACIN1 ACOT7 ACOT9 ACP1 ACP5 ACP6 ACSL4 ACTB ACTG1 ACTN1 ACTN4 ACTR1A ACTR2 ACTR3 ADAM10 ADAM19 ADAM8 ADAR ADAT2 ADD1 ADD3 ADGRE5 ADGRG1 ADH5 ADRB2 ADRM1 ADSL ADSS2 ADTRP AFF4 AFTPH AGTRAP AHI1 AHNAK AHR AHSA1 AIF1 AIP AKAP11 AKAP13 AKAP9 AKIP1 AKIRIN2 AKNA AKR1B1 AKR1C3 AKTIP ALDH3A2 ALDH9A1 ALDOA ALG13 ALKBH7 ALOX5AP AMD1 ANAPC11 ANAPC16 ANAPC5 ANK3 ANKRD10 ANKRD11 ANKRD12 ANKRD28 ANKRD36C ANKRD37 ANKRD44 ANP32A ANP32E ANTKMT ANTXR2 ANXA1 ANXA11 ANXA2 ANXA2R ANXA4 ANXA5 ANXA6 ANXA7 AOAH AP1S1 AP1S2 AP2B1 AP2M1 AP2S1 AP3M2 APBB1IP APEX1 APH1A APLP2 APMAP APOBEC3C APOBEC3G APOBEC3H APOL6 APRT AQP3 ARAP2 AREG ARF1 ARF3 ARF4 ARF5 ARF6 ARFGEF1 ARGLU1 ARHGAP15 ARHGAP18 ARHGAP25 ARHGAP30 ARHGAP4 ARHGAP9 ARHGDIA ARHGDIB ARHGEF1 ARHGEF6 ARHGEF9 ARID4A ARID4B ARID5A ARID5B ARL14EP ARL3 ARL4A ARL4C ARL6IP1 ARL6IP4 ARL6IP5 ARL6IP6 ARLN ARMH1 ARPC1B ARPC2 ARPC3 ARPC4 ARPC5 ARPC5L ARPP19 ARRB2 ARSA ASCC1 ASCC3 ASH1L ASXL1 ASXL2 ATF3 ATF7IP ATF7IP2 ATG4B ATM ATOX1 ATP13A3 ATP1B1 ATP1B3 ATP2B1 ATP2B4 ATP5F1A ATP5F1B ATP5F1C ATP5F1D ATP5F1E ATP5IF1 ATP5MC1 ATP5MC2 ATP5MC3 ATP5ME ATP5MF ATP5MG ATP5MJ ATP5MK ATP5PB ATP5PD ATP5PF ATP5PO ATP6AP1 ATP6AP2 ATP6V0B ATP6V0C ATP6V0D1 ATP6V0E1 ATP6V0E2 ATP6V1B2 ATP6V1D ATP6V1E1 ATP6V1F ATP6V1G1 ATP8B2 ATRX ATXN7L3B AUP1 AURKAIP1 B2M B3GAT3 B3GNT2 B4GALT1 BACC1 BACH1 BAK1 BANF1 BANP BARD1 BATF BAX BAZ1A BAZ2A BBLN BCAP29 BCAP31 BCAS2 BCL11B BCL2 BCL2L1 BCL2L11 BCLAF1 BDP1 BEX2 BEX3 BHLHE40 BID BIN1 BIN2 BIRC2 BIRC3 BIRC6 BLOC1S1 BLTP1 BLVRA BOD1L1 BPTF BRD2 BRK1 BRWD1 BSG BST2 BTF3 BTG1 BTG2 BTG3 BTN3A1 BTN3A2 BUB3 BUD23 BUD31 BZW1 C11orf58 C12orf57 C12orf75 C14orf119 C16orf54 C19orf53 C1GALT1C1 C1QBP C1orf162 C1orf21 C21orf91 CA5B CACYBP CALCOCO2 CALHM2 CALM1 CALM2 CALM3 CALR CAMK4 CANX CAP1 CAPG CAPN1 CAPN2 CAPNS1 CAPRIN1 CAPZA1 CAPZA2 CAPZB CARD16 CARD19 CARHSP1 CASP1 CASP3 CASP4 CASP8 CAST CAT CBLB CBX3 CCAR1 CCDC107 CCDC124 CCDC141 CCDC167 CCDC186 CCDC32 CCDC50 CCDC59 CCDC6 CCDC69 CCDC88C CCL4 CCL4L2 CCL5 CCM2 CCND2 CCND3 CCNDBP1 CCNG2 CCNH CCNI CCNL1 CCPG1 CCR4 CCR5 CCR6 CCR7 CCR8 CCT5 CCT6A CD151 CD164 CD2 CD226 CD247 CD27 CD28 CD2BP2 CD300A CD320 CD37 CD3D CD3E CD3G CD4 CD40LG CD44 CD46 CD47 CD48 CD5 CD52 CD53 CD55 CD58 CD59 CD6 CD63 CD69 CD7 CD70 CD74 CD79B CD82 CD83 CD84 CD96 CD99 CDC25B CDC37 CDC42 CDC42EP3 CDC50A CDIP1 CDK12 CDK2AP2 CDKN1A CDKN1B CDKN2A CDKN2D CEBPZ CELF2 CEMIP2 CENPC CENPX CEP350 CERS5 CERT1 CFAP20 CFAP36 CFAP68 CFH CFL1 CFLAR CGAS CHCHD1 CHCHD10 CHCHD2 CHCHD5 CHD1 CHD2 CHD4 CHD8 CHKB CHMP1B CHMP2A CHMP2B CHMP4A CHMP5 CHRAC1 CHST11 CHST12 CIAO2A CIAO2B CIB1 CIRBP CISD2 CISD3 CISH CITED2 CKLF CKS2 CLDND1 CLEC2B CLEC2D CLIC1 CLIC3 CLINT1 CLIP1 CLK1 CLNS1A CLPP CLSTN3 CLTA CLTC CLU CMAS CMC2 CMPK2 CMTM6 CMTM7 CMTM8 CNBP CNIH1 CNN2 CNOT6L CNP CNPPD1 CNST CNTRL COMMD3 COMMD4 COMMD6 COMMD7 COMMD8 COMT COPB1 COPE COPS9 COPZ1 CORO1A CORO1B COTL1 COX16 COX17 COX20 COX4I1 COX5A COX5B COX6A1 COX6B1 COX6C COX7A2 COX7A2L COX7B COX7C COX8A COXFA4 CPNE2 CPNE7 CRADD CRBN CREB3L2 CREBBP CREM CRIP1 CRIP2 CRLF3 CRY1 CRYBG1 CSGALNACT1 CSK CSNK1A1 CSNK1D CSNK2B CSRNP1 CST7 CSTB CTBS CTLA4 CTNNA1 CTSA CTSB CTSC CTSD CTSH CTSL CTSS CTSW CUL9 CUTA CX3CR1 CXCL13 CXCR3 CXCR4 CXCR6 CYB561 CYB561D2 CYB5B CYB5R3 CYBA CYBC1 CYC1 CYCS CYLD CYRIB CYSLTR1 CYTH1 CYTIP DAD1 DAPP1 DAZAP2 DBI DBNL DCP2 DCPS DCTN2 DCTN3 DCXR DDB2 DDHD1 DDIT3 DDIT4 DDOST DDRGK1 DDX17 DDX18 DDX21 DDX24 DDX27 DDX39A DDX39B DDX3X DDX46 DDX5 DDX6 DDX60 DDX60L DECR1 DEF6 DEK DENND2D DERL1 DGCR6L DGKA DGKE DGUOK DHCR7 DHRS3 DHRS7 DIAPH1 DIP2A DMAC1 DNAJA1 DNAJA2 DNAJB1 DNAJB11 DNAJB14 DNAJB4 DNAJB6 DNAJB9 DNAJC1 DNAJC15 DNAJC19 DNAJC8 DNPH1 DNTTIP2 DOCK10 DOCK2 DOCK8 DOK2 DPP4 DPP7 DR1 DRAP1 DSTN DTX3L DUSP1 DUSP10 DUSP16 DUSP2 DUSP23 DUSP4 DUT DYNC1H1 DYNC1I2 DYNLL1 DYNLT1 DYNLT2B DYNLT3 EAPP ECH1 ECHS1 EDF1 EED EEF1A1 EEF1B2 EEF1D EEF1G EEF2 EEIG1 EFHD2 EHMT1 EID1 EIF1 EIF1AX EIF1B EIF2AK2 EIF2S3 EIF3A EIF3D EIF3E EIF3F EIF3G EIF3H EIF3I EIF3J EIF3K EIF3L EIF4A1 EIF4A2 EIF4A3 EIF4B EIF4E EIF4E2 EIF4G2 EIF4H EIF5 EIF5A EIF6 ELF1 ELK3 ELL2 ELOB ELOC ELOVL1 ELOVL5 EMB EMC10 EMC3 EMC7 EMD EML2 EML4 EMP3 ENO1 ENSA ENTPD1 ENY2 EP300 EPB41 EPC1 EPHX2 EPS15 EPSTI1 ERAP2 ERBIN ERH ERI1 ERN1 ERP29 ERP44 ESD ESYT1 ETF1 ETFA ETFB ETHE1 ETNK1 ETS1 ETV3 ETV7 EVI2A EVI2B EVL EWSR1 EXOC4 EZH2 EZR F2R F5 FAAH2 FABP5 FAM107B FAM110A FAM177A1 FAM53B FANK1 FAS FAU FBL FBLN7 FBXO34 FBXO7 FBXW5 FCMR FCRL3 FCRL6 FDFT1 FDPS FERMT3 FGFBP2 FGFR1OP2 FGL2 FHIP2A FHIT FIBP FIS1 FKBP11 FKBP1A FKBP3 FKBP5 FKBP8 FLNA FLOT1 FLT3LG FNBP1 FOS FOSB FOSL2 FOXN3 FOXP1 FOXP3 FRMD4B FTH1 FTL FUBP1 FUOM FURIN FUS FUT7 FUT8 FXYD1 FXYD2 FXYD5 FXYD7 FYB1 FYN FYTTD1 G3BP1 G3BP2 GABARAP GABARAPL1 GABARAPL2 GABPB1 GADD45A GADD45B GALM GAPDH GATA3 GBF1 GBP1 GBP2 GBP4 GBP5 GCC2 GCHFR GCNT1 GDE1 GEM GET3 GHITM GIGYF2 GIMAP1 GIMAP2 GIMAP4 GIMAP5 GIMAP6 GIMAP7 GK GLA GLCCI1 GLG1 GLIPR1 GLIPR2 GLRX GLUD1 GLUL GMDS GMFG GNA15 GNAI2 GNAS GNB2 GNG10 GNG2 GNG5 GNG8 GNLY GNPTAB GOLGA8B GOLGB1 GPBP1 GPCPD1 GPI GPR108 GPR132 GPR155 GPR171 GPR183 GPR65 GPRIN3 GPS2 GPSM3 GPX4 GRAMD2B GRAP2 GRB2 GRINA GRN GRPEL1 GRSF1 GSK3B GSPT1 GSS GSTK1 GSTO1 GSTP1 GTF2A2 GTF2B GTF2H5 GTF3A GTF3C6 GUK1 GUSB GYG1 GYPC GZMA GZMB GZMH GZMK GZMM H1-2 H1-3 H1-4 H2AJ H2AX H2AZ1 H2AZ2 H3-3A H3-3B H4C3 HACD1 HACD4 HADHA HADHB HAPLN3 HBP1 HCFC1R1 HCLS1 HCST HDAC1 HDIP1 HELB HELZ2 HERC5 HERC6 HERPUD1 HEXA HIF1A HIGD2A HINT1 HINT2 HIVEP1 HK1 HLA-A HLA-B HLA-C HLA-DMA HLA-DMB HLA-DPA1 HLA-DPB1 HLA-DQA1 HLA-DQA2 HLA-DQB1 HLA-DRA HLA-DRB1 HLA-DRB5 HLA-E HLA-F HM13 HMCES HMGA1 HMGB1 HMGB2 HMGCS1 HMGN1 HMGN2 HMGN3 HMGN4 HMOX2 HNRNPA0 HNRNPA1 HNRNPA2B1 HNRNPA3 HNRNPAB HNRNPC HNRNPD HNRNPF HNRNPK HNRNPLL HNRNPR HNRNPU HNRNPUL1 HOOK2 HOPX HOXB2 HP1BP3 HPGD HPRT1 HS3ST3B1 HSBP1 HSD17B10 HSD17B11 HSP90AA1 HSP90AB1 HSP90B1 HSPA1A HSPA1B HSPA4 HSPA5 HSPA8 HSPA9 HSPB1 HSPD1 HSPE1 HSPH1 HTATIP2 HUWE1 IAH1 ICA1 ICAM2 ICAM3 ICOS ID2 ID3 IDH2 IDH3G IDI1 IDS IER2 IER3IP1 IFI16 IFI27L2 IFI35 IFI44 IFI44L IFI6 IFIH1 IFIT1 IFIT2 IFIT3 IFIT5 IFITM1 IFITM2 IFITM3 IFNAR2 IFNG IFNGR1 IFRD1 IGFLR1 IK IKZF1 IKZF2 IKZF3 IKZF4 IL10RA IL10RB IL12RB1 IL12RB2 IL16 IL18R1 IL1R1 IL1R2 IL21R IL27RA IL2RA IL2RB IL2RG IL32 IL4I1 IL6R IL6ST IL7R ILF3 ILK IMP3 IMPDH2 INO80D INPP4B INPP5D INPP5F INSIG1 IPCEF1 IQGAP1 IQGAP2 IRF1 IRF2 IRF7 IRF9 ISCA1 ISCU ISG15 ISG20 ISOC1 IST1 ITFG1 ITGA4 ITGA6 ITGAE ITGAL ITGAM ITGB1 ITGB1BP1 ITGB2 ITGB7 ITK ITM2A ITM2B ITM2C ITPA ITPR1 ITPR2 ITSN2 IVNS1ABP JAK1 JAK3 JAML JAZF1 JKAMP JMJD1C JMY JOSD1 JOSD2 JPT1 JUN JUNB JUND KAT2B KAT6A KCNAB2 KCNN4 KDM2A KDM5A KDM5B KDM6B KDSR KIAA0040 KIDINS220 KIF20B KIF21A KIF2A KIF5B KIR3DL2 KLF2 KLF3 KLF6 KLRB1 KLRD1 KLRG1 KLRK1 KMT2A KMT2E KPNA2 KPNB1 KRAS KRT10 KRTCAP2 KTN1 L3MBTL3 LAG3 LAIR2 LAMP2 LAMP3 LAMTOR1 LAMTOR2 LAMTOR4 LAMTOR5 LAP3 LAPTM4A LAPTM5 LASP1 LAT LAX1 LAYN LBH LBR LCK LCP1 LCP2 LDHA LDHB LDLRAD4 LDLRAP1 LEF1 LEPROT LEPROTL1 LGALS1 LGALS3 LGALS3BP LGALS9 LIMA1 LIMD2 LIME1 LIMS1 LIMS2 LITAF LMAN1 LMAN2 LMBRD1 LMCD1 LMNA LMNB1 LMO4 LNPEP LPAR6 LPIN2 LPP LPXN LRBA LRPAP1 LRRFIP1 LRRFIP2 LSM14A LSM2 LSM5 LSM7 LSM8 LSP1 LST1 LTA LTA4H LTAP1 LTB LUC7L2 LUC7L3 LUZP1 LY6E LY75 LY9 LYAR LYPD3 LYPLA1 LYSMD2 LYST M6PR MACF1 MAD1L1 MAF MAGEH1 MAGOH MAL MALT1 MAML2 MAN1A2 MAN2B1 MAP1LC3A MAP1LC3B MAP2K3 MAP3K1 MAP3K2 MAP3K8 MAP4 MAP4K1 MAPK1IP1L MAPKAPK3 MAST4 MAT2A MAT2B MATK MBNL1 MBNL2 MBP MCL1 MCM5 MCRIP1 MCUB MDH1 MDH2 MDM2 MEA1 MEAF6 MECP2 MED15 MEF2D METTL5 METTL8 MFNG MGAT1 MGAT4A MGME1 MGST2 MGST3 MICAL1 MICAL2 MICOS10 MICOS13 MID1IP1 MIEN1 MIER1 MIF MIF4GD MIIP MIS18BP1 MOB1A MOB3A MORC3 MORF4L1 MPC2 MPG MPHOSPH8 MRFAP1 MRFAP1L1 MRPL10 MRPL13 MRPL14 MRPL28 MRPL34 MRPL36 MRPL41 MRPL47 MRPL51 MRPL52 MRPL54 MRPS34 MRPS6 MSI2 MSL3 MSN MT-ATP6 MT-ATP8 MT-CO1 MT-CO2 MT-CO3 MT-CYB MT-ND1 MT-ND2 MT-ND3 MT-ND4 MT-ND4L MT-ND5 MT-ND6 MT1E MT1F MT1X MT2A MTCH2 MTDH MTHFD2 MVP MX1 MX2 MYADM MYBL1 MYC MYCBP2 MYDGF MYH9 MYL12A MYL12B MYL6 MYL6B MYO1F MYO1G MYO5A MZT2B N4BP2L2 NAA38 NAA50 NABP1 NACA NAMPT NANS NAP1L1 NAP1L4 NAPA NBAS NBDY NCALD NCBP2AS2 NCF1 NCF4 NCKAP1L NCOA1 NCOA3 NCOR1 NCR3 NDFIP1 NDFIP2 NDRG1 NDUFA1 NDUFA11 NDUFA12 NDUFA13 NDUFA2 NDUFA5 NDUFA6 NDUFA7 NDUFA9 NDUFAB1 NDUFAF3 NDUFB1 NDUFB10 NDUFB11 NDUFB2 NDUFB3 NDUFB4 NDUFB6 NDUFB7 NDUFB8 NDUFB9 NDUFC1 NDUFC2 NDUFS5 NDUFS6 NDUFS7 NDUFS8 NDUFV2 NECAP2 NEDD8 NEDD9 NELL2 NEU1 NFAT5 NFE2L2 NFKBIA NFKBIZ NHERF1 NHP2 NIBAN1 NICOL1 NINJ1 NINJ2 NIPBL NKG7 NKTR NLRC3 NLRP1 NME1 NME2 NME3 NMRK1 NOLC1 NONO NOP10 NOP53 NOP58 NOSIP NPDC1 NPEPPS NPM1 NPTN NR1H2 NR3C1 NR4A1 NR4A2 NR4A3 NRBP1 NRDC NSA2 NSD1 NSD3 NSF NSG1 NSMCE1 NSMCE3 NSUN6 NT5C NT5C3A NUCB1 NUCB2 NUCLEOLIN NUDT14 NUDT16 NUDT21 NUDT5 NUFIP2 NUMA1 NUTF2 OAS1 OAS2 OAS3 OASL OAZ1 OCIAD2 ODF2L OGA OGDH OGT OPTN ORMDL2 ORMDL3 OS9 OSBPL8 OSER1 OST4 OSTC OSTF1 OTUB1 OTUD5 OXLD1 OXNAD1 P2RY10 P2RY8 P4HB PA2G4 PABPC1 PAF1 PAFAH1B1 PAFAH1B3 PAG1 PAIP2 PAK2 PALM2AKAP2 PAM PAPOLA PAPSS1 PARK7 PARP1 PARP10 PARP12 PARP14 PARP8 PARP9 PARVG PASK PAXX PBX4 PBXIP1 PCBP1 PCBP2 PCED1B PCK2 PCM1 PCMT1 PCSK1N PCSK7 PDAP1 PDCD1 PDCD10 PDCD4 PDCD5 PDCD6 PDCD6IP PDCL3 PDE4B PDE4D PDHB PDIA3 PDIA6 PDLIM2 PDP1 PDZD11 PEA15 PEBP1 PEF1 PELI1 PEPD PER1 PERP PET100 PFDN5 PFKFB3 PFKL PFKP PFN1 PGAM1 PGK1 PGLS PGM2L1 PHACTR2 PHF11 PHF3 PHIP PHLDA1 PHLDA2 PHPT1 PHTF2 PI16 PIGT PIK3IP1 PIK3R1 PIM1 PIM2 PIM3 PIN1 PITPNC1 PJA2 PKIA PKM PLAAT3 PLAAT4 PLAC8 PLAUR PLEC PLEK PLEKHJ1 PLIN2 PLK3 PLP2 PLPP1 PLSCR1 PLSCR3 PMAIP1 PMF1 PML PMM1 PMVK PNISR PNKD PNP PNPLA8 PNPT1 PNRC1 POFUT4 POLD4 POLR1D POLR1E POLR1H POLR2E POLR2G POLR2J3 POLR2K POLR2L POLR3GL POMP POU2F2 PPA1 PPDPF PPIA PPIB PPM1G PPM1K PPM1M PPP1CA PPP1CB PPP1CC PPP1R12A PPP1R15A PPP1R18 PPP1R2 PPP1R7 PPP2CA PPP2R1A PPP2R2B PPP2R5C PPP4C PPP4R2 PPP4R3A PPP5C PRDM1 PRDM2 PRDX1 PRDX3 PRDX4 PRDX5 PRDX6 PRELID1 PRF1 PRKAR1A PRKAR1B PRKCH PRMT2 PRNP PRP4K PRPF40A PRPS1 PRR13 PRR5 PRR5L PRRC2B PRRC2C PRSS23 PSAP PSENEN PSIP1 PSMA1 PSMA2 PSMA3 PSMA4 PSMA5 PSMA6 PSMA7 PSMB1 PSMB10 PSMB2 PSMB3 PSMB4 PSMB6 PSMB7 PSMB8 PSMB9 PSMC1 PSMC2 PSMC3 PSMC4 PSMC5 PSMD1 PSMD11 PSMD13 PSMD14 PSMD4 PSMD7 PSMD8 PSME1 PSME2 PSMF1 PSMG2 PSTPIP1 PTBP3 PTGDR PTGER2 PTGER4 PTGES3 PTMA PTMS PTP4A3 PTPN1 PTPN11 PTPN13 PTPN22 PTPN4 PTPN6 PTPN7 PTPRC PTPRCAP PTPRJ PTPRN2 PTRHD1 PTTG1 PTTG1IP PYCARD PYCR2 PYHIN1 PYURF QTMAN R3HDM4 RAB10 RAB11A RAB11B RAB11FIP1 RAB1B RAB27A RAB2A RAB33A RAB37 RAB5A RAB5C RAB5IF RAB8B RAB9A RABAC1 RABGAP1L RAC1 RAC2 RACK1 RAD21 RALGDS RALY RAN RANBP1 RANBP2 RAP1A RAP1B RAP1GDS1 RAPGEF6 RASA2 RASA3 RASAL3 RASGRP1 RASGRP2 RASSF1 RASSF2 RASSF5 RB1CC1 RBBP4 RBBP7 RBIS RBL2 RBM25 RBM3 RBM33 RBM39 RBM8A RBMS1 RBPJ RBX1 RCAN3 RCSD1 RDX RECQL REEP5 REL RELB RER1 RERE RESF1 REXO2 RFTN1 RGCC RGS1 RGS10 RGS16 RGS19 RGS2 RHBDD2 RHEB RHOA RHOC RHOF RHOG RHOH RIC3 RIGI RILPL2 RIOK3 RIPOR2 RLF RNASEK RNASET2 RNF10 RNF114 RNF125 RNF138 RNF145 RNF149 RNF167 RNF181 RNF19A RNF213 RNF214 RNF7 RNH1 RNMT ROCK1 ROMO1 RORA RPA3 RPL10 RPL10A RPL11 RPL12 RPL13 RPL13A RPL14 RPL15 RPL17 RPL18 RPL18A RPL19 RPL21 RPL22 RPL22L1 RPL23 RPL23A RPL24 RPL26 RPL26L1 RPL27 RPL27A RPL28 RPL29 RPL3 RPL30 RPL31 RPL32 RPL34 RPL35 RPL35A RPL36 RPL36A RPL36AL RPL37 RPL37A RPL38 RPL39 RPL4 RPL41 RPL5 RPL6 RPL7 RPL7A RPL8 RPL9 RPLP0 RPLP1 RPLP2 RPN1 RPN2 RPS11 RPS12 RPS13 RPS14 RPS15 RPS15A RPS16 RPS17 RPS18 RPS19 RPS2 RPS20 RPS21 RPS23 RPS24 RPS25 RPS26 RPS27 RPS27A RPS27L RPS28 RPS29 RPS3 RPS3A RPS4X RPS4Y1 RPS5 RPS6 RPS6KA1 RPS6KA5 RPS7 RPS8 RPS9 RPSA RRM1 RSAD2 RSBN1 RSBN1L RSF1 RSL1D1 RSRC2 RSRP1 RSU1 RTF2 RTKN2 RTN3 RTP4 RTRAF RUNX1 RUNX3 RWDD1 S100A10 S100A11 S100A4 S100A6 S1PR1 S1PR4 S1PR5 SAMD3 SAMD9 SAMD9L SAMHD1 SAMSN1 SAP18 SAR1B SARAF SARNP SASH3 SAT1 SATB1 SBDS SC5D SCAF11 SCAMP2 SCAND1 SCML4 SCP2 SDC4 SDCBP SDF2 SDF4 SEC11A SEC11C SEC13 SEC14L1 SEC61B SEC61G SECISBP2L SELENOH SELENOK SELENOM SELENOS SELENOT SELENOW SELL SELPLG SEM1 SENP6 SEPTIN1 SEPTIN11 SEPTIN2 SEPTIN6 SEPTIN7 SEPTIN9 SERBP1 SERF2 SERINC1 SERINC3 SERINC5 SERP1 SERPINB1 SERPINB6 SERPINB9 SERTAD1 SESN1 SESN3 SET SETD2 SETD7 SETX SF1 SF3A1 SF3B1 SF3B2 SF3B5 SF3B6 SFPQ SFT2D1 SFXN1 SFXN3 SGK1 SGMS1 SGTB SH2D1A SH2D2A SH3BGRL SH3BGRL3 SH3BP1 SH3BP5 SH3GLB1 SH3KBP1 SH3YL1 SHFL SHISA5 SHKBP1 SHMT2 SHOC2 SIGIRR SINHCAF SIRPG SIT1 SKA2 SKAP1 SKAP2 SKIL SKP1 SLA SLA2 SLAMF1 SLAMF7 SLBP SLC12A6 SLC16A1 SLC16A3 SLC25A3 SLC25A5 SLC25A6 SLC27A2 SLC2A3 SLC38A1 SLC38A2 SLC39A1 SLC39A7 SLC39A8 SLC3A2 SLC40A1 SLC41A3 SLC5A3 SLC6A6 SLC75A1 SLC7A5 SLC9A9 SLF1 SLFN5 SLU7 SMAP1 SMAP2 SMARCA2 SMARCA5 SMC3 SMC4 SMC5 SMC6 SMCHD1 SMDT1 SMG1 SMIM29 SMIM3 SMIM7 SMNDC1 SMS SNRNP200 SNRPA SNRPB SNRPB2 SNRPC SNRPD1 SNRPD2 SNRPF SNRPG SNU13 SNX10 SNX17 SNX20 SNX5 SNX6 SNX9 SOAT1 SOCS1 SOCS3 SOD1 SOD2 SON SORL1 SOX4 SP100 SP110 SPAG9 SPATA13 SPATS2L SPCS1 SPCS2 SPCS3 SPEN SPG11 SPINT2 SPN SPOCK2 SPON2 SPPL2A SPTAN1 SPTBN1 SQOR SQSTM1 SRA1 SRGN SRI SRP14 SRP9 SRPK2 SRPRA SRRM1 SRSF11 SRSF2 SRSF3 SRSF5 SRSF7 SS18L2 SSB SSBP1 SSH2 SSNA1 SSR2 SSR4 ST13 ST3GAL1 ST8SIA4 STAM STAMBP STAMBPL1 STARD7 STAT1 STAT2 STAT3 STAT4 STAU1 STIM1 STING1 STIP1 STK10 STK17A STK17B STK38 STK4 STMP1 STN1 STOM STRAP STX11 STX16 STXBP2 SUB1 SUGT1 SUMO1 SUMO2 SUMO3 SUPT4H1 SURF4 SVBP SVIP SYAP1 SYNE1 SYNE2 SYNGR2 SYNRG SYT11 SYTL1 SYTL2 SYTL3 TACC1 TADA3 TAF15 TAGAP TAGLN2 TALDO1 TANK TAP1 TAP2 TAPBP TAX1BP1 TBC1D10C TBC1D4 TBCA TBCB TBXAS1 TC2N TCEA1 TCEA3 TCEAL4 TCF25 TCF7 TCIRG1 TDG TENT5C TERF2IP TES TESC TESPA1 TEX264 TFRC TGFB1 TGFBR2 TGFBR3 TGIF1 TGOLN2 THADA THEM4 THEMIS THOC3 THRAP3 TIAM1 TIFA TIGIT TIMM17A TIMM8B TIMP1 TIPARP TKT TLE5 TLK1 TLN1 TM2D3 TM9SF2 TMA7 TMBIM1 TMBIM4 TMBIM6 TMCO1 TMED10 TMED2 TMED3 TMED5 TMED9 TMEM109 TMEM120A TMEM123 TMEM134 TMEM140 TMEM14A TMEM14C TMEM154 TMEM160 TMEM167A TMEM179B TMEM204 TMEM205 TMEM256 TMEM258 TMEM35B TMEM50A TMEM59 TMEM60 TMEM70 TMOD3 TMPO TMSB10 TMSB4X TMX1 TMX4 TNF TNFAIP3 TNFAIP8 TNFRSF14 TNFRSF18 TNFRSF1B TNFRSF25 TNFRSF4 TNFRSF9 TNFSF10 TNFSF13B TNFSF14 TNFSF8 TNIK TNIP1 TNIP2 TNIP3 TNRC6B TOB1 TOM1 TOMM20 TOMM22 TOMM5 TOMM6 TOMM7 TOP1 TOR1AIP1 TOR1AIP2 TOX TPGS2 TPI1 TPM3 TPM4 TPP1 TPR TPST2 TPT1 TRABD TRABD2A TRADD TRAF1 TRAF3 TRAF3IP3 TRAK2 TRAM1 TRANK1 TRAPPC1 TRAPPC4 TRAPPC5 TRAPPC6A TRAT1 TRIB2 TRIM14 TRIM16 TRIM21 TRIM22 TRIM25 TRIM59 TRIM69 TRIP12 TRMT112 TRPS1 TSC22D3 TSC22D4 TSEN54 TSHZ2 TSPAN17 TSPAN2 TSPAN32 TSPAN5 TSPO TSPYL2 TTC17 TTC3 TTC39C TTN TUBA1A TUBA1B TUBA1C TUBA4A TUBB TUBB2A TUBB4B TUFM TULP4 TUT7 TWF2 TXK TXN TXNDC11 TXNDC12 TXNDC15 TXNDC17 TXNIP TXNL1 TYMP UAP1 UBA52 UBB UBC UBE2A UBE2B UBE2D2 UBE2D3 UBE2E3 UBE2F UBE2I UBE2K UBE2L3 UBE2L6 UBE2N UBE2V1 UBL3 UBL5 UBR2 UBR5 UBXN4 UBXN7 UCP2 UFD1 UGP2 UNC119 UPP1 UQCR10 UQCR11 UQCRB UQCRC1 UQCRH UQCRQ URM1 USP10 USP15 USP18 USP3 USP34 USP36 USP46 USP47 USP48 UTRN UXS1 UXT VAMP2 VAMP5 VAMP8 VASP VCF1 VCL VCP VCPIP1 VDAC1 VDAC3 VIM VKORC1 VMA21 VMP1 VOPP1 VPS13C VPS25 VPS28 VPS29 VPS37B VSIR WAPL WAS WASF2 WASHC1 WASHC3 WDR1 WDR54 WDR74 WDR83OS WIPF1 WNK1 WSB1 XAF1 XBP1 XPO1 XRCC5 XRCC6 XRN1 YARS1 YBX1 YIF1A YIPF3 YME1L1 YPEL2 YPEL5 YWHAB YWHAE YWHAG YWHAH YWHAQ YWHAZ YY1 ZBED2 ZBP1 ZBTB1 ZBTB32 ZBTB38 ZC2HC1A ZC3H12A ZC3H12D ZC3H7A ZC3HAV1 ZCRB1 ZDHHC20 ZDHHC24 ZEB2 ZFAND5 ZFC3H1 ZFP36 ZFP36L1 ZFP36L2 ZMYM2 ZNF106 ZNF207 ZNF267 ZNF292 ZNF331 ZNF410 ZNF428 ZNF638 ZNF683 ZNHIT1 ZNRF1 ZRANB2 ZYX

Column: ART-78-152-s002.xlsx-SCT_assay_FindConservedMarkers-Unnamed_1
Genes (947): ABI1 ABLIM1 ABRACL ACAP1 ACP5 ACTB ACTG1 ACTN1 ACTN4 ACTR2 ACTR3 ADAM19 ADAR ADD3 ADGRE5 ADSL AHNAK AKAP13 AKAP9 AKIRIN2 ALDOA ALOX5AP ANKRD10 ANTXR2 ANXA1 ANXA11 ANXA2 ANXA5 ANXA6 ANXA7 APOBEC3C APOBEC3G APOL6 AQP3 ARF1 ARF5 ARGLU1 ARHGAP15 ARHGAP30 ARHGAP9 ARHGDIB ARID5A ARID5B ARL6IP5 ARPC1B ARPC2 ARPC3 ARPC4 ARPC5 ARPC5L ARPP19 ARRB2 ATM ATOX1 ATP2B1 ATP2B4 ATP5F1B ATP5F1C ATP5F1D ATP5F1E ATP5IF1 ATP5MC3 ATP5MF ATP5PB ATP5PF ATP6V0B ATRX B2M BACC1 BACH1 BATF BAX BBLN BCL2L1 BDP1 BEX2 BEX3 BHLHE40 BIRC3 BLOC1S1 BRK1 BSG BST2 BTF3 BTG1 BTG2 BUD31 BZW1 C12orf57 C12orf75 C16orf54 C1orf162 CA5B CACYBP CALM1 CALM2 CALM3 CALR CAMK4 CAP1 CAPN2 CAPZB CARD16 CASP1 CASP8 CAST CCDC107 CCDC167 CCL4 CCL5 CCND2 CCNH CCR4 CCR6 CCR7 CCR8 CD2 CD247 CD27 CD28 CD37 CD3D CD3E CD3G CD4 CD40LG CD44 CD48 CD5 CD52 CD53 CD55 CD58 CD6 CD63 CD69 CD7 CD74 CD79B CD82 CD96 CD99 CDC37 CDC42 CDKN1B CFAP36 CFL1 CFLAR CHCHD2 CHMP5 CKLF CLEC2B CLIC1 CMTM6 CNBP CNN2 CNOT6L COMMD8 COPE COPZ1 CORO1A CORO1B COTL1 COX17 COX20 COX4I1 COX5A COX5B COX6A1 COX6B1 COX6C COX7A2 COX7C COX8A COXFA4 CREM CRIP1 CRIP2 CSK CSNK2B CSRNP1 CST7 CTLA4 CTSA CTSB CTSC CTSD CTSH CTSW CUL9 CUTA CXCR3 CXCR4 CXCR6 CYBA CYCS CYRIB CYTIP DBI DCTN2 DDIT4 DDX17 DDX3X DDX5 DDX60 DDX60L DGKA DHRS7 DIAPH1 DNAJA1 DNAJB1 DNAJB6 DNPH1 DOK2 DRAP1 DSTN DUSP1 DUSP16 DUSP2 DUSP4 DYNLL1 DYNLT1 ECH1 EEF1A1 EEF1B2 EEF1D EEF1G EEF2 EIF1 EIF2AK2 EIF2S3 EIF3A EIF3E EIF3L EIF4B EIF4G2 ELF1 ELOB ELOVL5 EMB EMD EML4 EMP3 ENO1 EPB41 EPSTI1 ETHE1 ETS1 EVI2A EVL EWSR1 EZR F5 FAAH2 FAM177A1 FAS FAU FBL FCMR FDFT1 FERMT3 FIS1 FKBP11 FKBP1A FKBP5 FLNA FLT3LG FNBP1 FOS FOSB FOXP1 FOXP3 FRMD4B FTH1 FTL FXYD7 FYB1 FYN GABARAP GABARAPL1 GADD45A GADD45B GALM GAPDH GBP1 GBP2 GBP4 GBP5 GEM GET3 GHITM GIMAP1 GIMAP4 GIMAP5 GIMAP7 GK GLIPR1 GLIPR2 GLRX GLUL GMFG GNAI2 GNG2 GNG5 GNLY GOLGB1 GPBP1 GPI GPR183 GPR65 GPSM3 GRB2 GSPT1 GSTK1 GTF3A GTF3C6 GUK1 GYPC GZMA GZMB GZMH GZMK GZMM H2AZ1 H3-3A H3-3B H4C3 HAPLN3 HCLS1 HCST HERC5 HERPUD1 HIGD2A HINT1 HLA-A HLA-B HLA-C HLA-DMA HLA-DPA1 HLA-DPB1 HLA-DQA1 HLA-DQB1 HLA-DRA HLA-DRB1 HLA-DRB5 HLA-E HLA-F HMGB1 HMGN2 HNRNPA0 HNRNPA2B1 HNRNPA3 HNRNPC HNRNPK HNRNPR HNRNPU HNRNPUL1 HOPX HPGD HSD17B10 HSP90AA1 HSP90AB1 HSPA1A HSPA5 HSPE1 HTATIP2 ICAM2 ICAM3 ICOS ID2 ID3 IDS IFI16 IFI27L2 IFI35 IFI44 IFI44L IFI6 IFIH1 IFITM1 IFITM2 IFNAR2 IGFLR1 IKZF2 IKZF3 IL10RA IL2RA IL2RB IL2RG IL32 IL6ST IL7R IMPDH2 INPP4B IQGAP1 IQGAP2 IRF7 ISG15 ISG20 ITGA4 ITGB1 ITGB2 ITGB7 ITM2A JAK1 JAZF1 JMJD1C JPT1 JUN JUNB KDSR KIF2A KIF5B KLF2 KLF3 KLF6 KLRB1 KLRG1 KMT2E KRTCAP2 LAIR2 LAP3 LAPTM5 LAT LAYN LBH LCK LCP1 LDHA LDHB LDLRAP1 LEF1 LEPROTL1 LGALS1 LGALS3 LGALS3BP LGALS8 LGALS9 LIMA1 LIMD2 LIME1 LIMS1 LITAF LMAN2 LMNA LMO4 LPAR6 LPXN LRPAP1 LRRFIP1 LSP1 LTA LTB LY6E LYST M6PR MAF MAGEH1 MAL MAN1A2 MBNL1 MBP MCL1 MCUB MDH1 MDH2 MGAT4A MRPL17 MRPL47 MSI2 MSN MT-ATP6 MT-ATP8 MT-CO1 MT-CO3 MT-CYB MT-ND2 MT-ND3 MT-ND4L MT-ND5 MT-ND6 MT1E MT2A MX1 MX2 MYADM MYH9 MYL12A MYL12B MYL6 MYO1G NACA NAMPT NAP1L1 NCF4 NCR3 NDFIP2 NDUFA1 NDUFA13 NDUFA7 NDUFB10 NDUFB2 NDUFB9 NDUFC2 NDUFS7 NDUFV2 NFKBIA NFKBIZ NHERF1 NIBAN1 NICOL1 NINJ1 NINJ2 NKG7 NME2 NMI NOP10 NOP53 NOP58 NOSIP NPM1 NR3C1 NR4A1 NR4A2 NRBP1 NSG1 NUDT21 NUDT5 OAS1 OAS2 OASL OAZ1 OCIAD2 OPTN OSTF1 P2RY8 PA2G4 PABPC1 PAK2 PALM2AKAP2 PARK7 PARP1 PARP14 PARP9 PASK PAXX PBXIP1 PDCD1 PDCD4 PDE4B PDIA3 PDIA6 PEF1 PFDN5 PFN1 PGAM1 PGK1 PHACTR2 PHF11 PHLDA1 PHTF2 PIK3IP1 PIK3R1 PIM1 PIM2 PKM PLAAT4 PLAC8 PLP2 PMAIP1 PMF1 PNPT1 PNRC1 PPDPF PPIA PPIB PPM1G PPP1CA PPP1CB PPP1R15A PPP1R18 PPP1R2 PPP2R5C PRDM1 PRDX1 PRDX2 PRDX5 PRELID1 PRF1 PRKAR1A PRMT2 PRNP PRPF6 PRRC2C PSAP PSENEN PSMA2 PSMA5 PSMA6 PSMA7 PSMB1 PSMB10 PSMB3 PSMB6 PSMB8 PSMB9 PSMD14 PSMD8 PSME1 PSME2 PSTPIP1 PTGER2 PTGER4 PTMA PTPN1 PTPN13 PTPN22 PTPN7 PTPRC PTPRCAP PTTG1 RAB10 RAB11A RAB11FIP1 RAB1B RAB27A RAB8B RABAC1 RAC2 RACK1 RAP1A RASA3 RASGRP2 RBL2 RBM25 RBMS1 RBPJ RBX1 RCAN3 RCSD1 REEP5 REL RESF1 RFTN1 RGCC RGS1 RHBDD2 RHOA RHOC RHOG RHOH RIGI RILPL2 RIPOR2 RNASEK RNASET2 RNF167 RNF19A RNF213 ROMO1 RORA RPL10 RPL10A RPL11 RPL12 RPL13 RPL13A RPL14 RPL15 RPL17 RPL18 RPL18A RPL19 RPL21 RPL22 RPL23 RPL23A RPL24 RPL26 RPL27 RPL27A RPL28 RPL29 RPL3 RPL30 RPL31 RPL32 RPL34 RPL35 RPL35A RPL36 RPL36A RPL37 RPL37A RPL38 RPL39 RPL4 RPL41 RPL5 RPL6 RPL7 RPL7A RPL8 RPL9 RPLP0 RPLP1 RPLP2 RPS11 RPS12 RPS13 RPS14 RPS15 RPS15A RPS16 RPS17 RPS18 RPS19 RPS2 RPS20 RPS21 RPS23 RPS24 RPS25 RPS26 RPS27 RPS27A RPS27L RPS28 RPS29 RPS3 RPS3A RPS4X RPS5 RPS6 RPS7 RPS8 RPS9 RPSA RSL1D1 RSRP1 RTKN2 RUNX3 S100A10 S100A11 S100A4 S100A6 S1PR1 SAMD9 SAMD9L SAMHD1 SAMSN1 SARAF SAT1 SATB1 SC5D SCAMP2 SCML4 SCP2 SDCBP SDF4 SEC11C SEC61B SEC61G SELENOK SELENOT SELL SELPLG SEM1 SEPTIN11 SEPTIN6 SEPTIN9 SERBP1 SERF2 SERINC5 SERP1 SERPINB9 SESN3 SF1 SF3B1 SH2D2A SH3BGRL SH3BGRL3 SH3BP5 SH3KBP1 SH3YL1 SHISA5 SHMT2 SIRPG SIT1 SKA2 SKAP1 SLA SLAMF1 SLC16A1 SLC25A3 SLC25A5 SLC2A3 SLC75A1 SLFN5 SMCHD1 SNRPB SNRPD2 SNX5 SOD1 SON SP100 SP110 SPATS2L SPCS1 SPOCK2 SPTAN1 SQOR SQSTM1 SRGN SRP14 SRSF7 STAM STAT1 STAT2 STAT3 STING1 STK17A STK17B STK4 STOM SUB1 SUMO1 SUMO2 SURF4 SYAP1 SYNE2 SYNGR2 SYTL2 SYTL3 TAF11 TAGLN2 TALDO1 TANK TAP1 TAP2 TAPBP TBC1D4 TBCB TC2N TCF7 TENT5C TES THEMIS TIFA TIGIT TIMP1 TLE5 TLK1 TLN1 TMBIM6 TMCO1 TMED10 TMED9 TMEM123 TMEM167A TMEM50A TMOD3 TMSB10 TMSB4X TMX4 TNFAIP3 TNFRSF18 TNFRSF1B TNFRSF4 TNFRSF9 TNIK TOMM7 TOP1 TOX TPI1 TPM3 TPM4 TPP1 TPR TPT1 TRABD2A TRADD TRAF3IP3 TRAPPC1 TRAPPC5 TRAT1 TRIM22 TSC22D3 TSHZ2 TSPAN2 TSPAN5 TSPO TSPYL2 TTN TUBA1A TUBA1B TUBA4A TUBB4B TUFM TWF2 TXK TXN TXNIP TYMP UBA52 UBB UBC UBE2D3 UBE2L6 UBL5 UCP2 UGP2 UPP1 UQCR10 UQCR11 USP10 USP15 USP18 USP36 USP48 UXT VCF1 VCP VDAC1 VIM VMA21 WDR1 WDR83OS WIPF1 WNK1 WSB1 XAF1 XBP1 XRN1 YPEL5 YWHAB YWHAQ YWHAZ ZBTB38 ZC2HC1A ZFAND5 ZFP36 ZFP36L1 ZFP36L2 ZNF331 ZNF428 ZYX
